Paper: PMC10527482
Gene lists read by software from the paper's tables and supplementary files (Rummagene). Names were converted to human gene symbols, whatever the organism studied; row order is not kept.

Column: EMS192896-supplement-Supplement.docx-4-Nearest_Gene; EMS192896.nxml--Nearest_gene
Caption: childhood adversity and DNAm at age 7 that we previously identified in ALSPAC(8) (see **Figure S1**)
Genes (38): TAF1 ARHGAP39 PKD2 CUX2 OGA HOXA10 LRRFIP1 DUSP10 OR2T1 BANK1 ANXA11 ZFP36L2 MYO10 STPG4 FSIP2 SDK1 CASP9 NOX1 WDR72 NELFA DSP MAGEC3 CBLIF HERC3 LMF1 STK38L XKR6 ANKK1 BSPH1 FBXL16 AKAP13 PRR4 SLC25A41 VEGFA TBC1D19 PKD1L1 GALNT2 SLCO1A2
